Paper: PMC11161053
Source: Rummagene, which extracts columns of genes from supplementary tables. Genes are given as human symbols even where the study used another organism, and not in the table's order.

Column: pbio.3002621.s009.docx-0-Gene
Genes (22): KCNIP4, HMGCS1, GRB10, SLCO5A1, SNTG2, DCHS2, TMEM132B, NOS1, ZRANB3, LRRFIP1, TENM4, CCR6, WDR70, FRMD3, GABRA2, ZNF709, ZSWIM5, LRFN2, ENPP2, CPED1, SLC35F1, NFATC2
